Paper: PMC8865845
Gene lists read by software from the paper's tables and supplementary files (Rummagene). Names were converted to human gene symbols, whatever the organism studied; row order is not kept.

Column: elife-70382-supp2.xlsx-S2_Table_1-Unnamed_20
Caption: significance (Figure 3A; Figure 3—figure supplement 1), encompassing 82 independent signals in 72 loci (**Supplementary file 2**)  Supplementary results for primary and secondary GWAS-based analyses
Genes (51): EIF4E3, TRIM58, SIRPB1, GP6, GRIN3B, BANK1, GNB4, LDLR, MRPS35, ABO, SUFU, JMJD1C, SCO2, POLG2, FBXO48, GMIP, DOK6, CDK6, LZTS2, PNP, MEF2D, CIT, ARHGEF3, TERT, FAAH2, NUP205, STIM1, BAK1, TWNK, MFN2, MGME1, ADAP2, ANKLE1, USHBP1, MCAT, PTK2B, DNM3, LONP1, MIEF2, TAOK1, CSRNP1, RNPEPL1, APOE, SIRPA, CARMIL1, CETP, PRDM16, DGUOK, FASTKD4, NCKIPSD, TFAM

Column: elife-70382-supp2.xlsx-S2_Table_2-Unnamed_20
Caption: significance (Figure 3A; Figure 3—figure supplement 1), encompassing 82 independent signals in 72 loci (**Supplementary file 2**)  Supplementary results for primary and secondary GWAS-based analyses
Genes (49): CDK6, MFN2, DNM3, CIMAP1B, CARMIL1, NUP205, EIF4E3, GP6, SIRPB1, JMJD1C, SUFU, MCAT, MGME1, ARHGEF3, LONP1, TRIM58, STIM1, ABO, ANKLE1, TAOK1, MIEF2, GRIN3B, RNPEPL1, BABAM1, ADAP2, FAAH2, CIT, NCKIPSD, LZTS2, USHBP1, POLG2, PTK2B, APOE, CETP, PRDM16, GMIP, TERT, BANK1, USP30, MRPS35, FBXO48, CSRNP1, GNB4, TFAM, DGUOK, DOK6, BAK1, PNP, MEF2D

Column: elife-70382-supp2.xlsx-S2_Table_5-MT-eQTL_Gene
Caption: significance (Figure 3A; Figure 3—figure supplement 1), encompassing 82 independent signals in 72 loci (**Supplementary file 2**)  Supplementary results for primary and secondary GWAS-based analyses
Genes (8): MT-CO2, MT-CYB, MT-ND4, MT-CO3, MT-ND5, MT-ND6, MT-ND1, MT-ND4L

Column: elife-70382-supp2.xlsx-S2_Table_6-Ensembl_Gene_ID
Caption: significance (Figure 3A; Figure 3—figure supplement 1), encompassing 82 independent signals in 72 loci (**Supplementary file 2**)  Supplementary results for primary and secondary GWAS-based analyses
Genes (219): CNOT4, ARHGEF3, ABHD8, RDH13, C3orf62, MEF2D, NAT8, RANBP3, OGA, DDA1, RHCE, ANKLE1, PITX3, ARMH3, MYO15A, SIRPB1, IMPDH2, P4HTM, MFN1, IPMK, STMP1, EVPLL, CIT, TRIM8, DUS3L, FGF8, MAU2, TMEM50A, POLL, PANX2, ATAD5, FUT3, ALKBH5, TSSK6, GP6, CATSPERD, NCAPH2, PRKAR2A, NUP205, HBS1L, RNPEPL1, PLEKHA5, PTK2B, KLHDC8B, GATAD2A, ATP13A1, SLC68A1, TEFM, CILP2, CCM2, IHO1, TYMP, B3GNT4, GBF1, MRPS35, MFN2, GRIN3B, RSRP1, FAR2, FASTKD4, USHBP1, SELENOO, HSD11B1L, DNM3, SFXN5, ANO8, OVOL2, GTPBP3, NPM3, NRBF2, MYO1G, NACAD, TINCR, SLC25A20, GORASP1, NRTN, SCN11A, SAFB, LPAR2, RAB11FIP5, WDR48, PRR22, GNB4, REEP3, NCKIPSD, CD36, AK3, CCDC71L, CIMAP1B, MICOS13, FUT6, MORN3, TRIM58, JMJD1C, NDUFAF3, LZTS2, ARIH2, PDZD7, PRDM16, BANK1, ZNF101, CUEDC2, SHMT1, BTRC, RFX2, APOC1, CFAP251, SETBP1, LRRC43, ALMS1, PBX4, MRPL43, USP30, WDR18, LDLR, LY75, DGUOK, SIRPA, TWNK, IP6K2, ALKBH2, APOE, TFAM, NFKB2, MOV10L1, CLIP1, CAPN10, SYF2, SUGP1, TM6SF2, ELOVL3, RHD, C1orf105, MEF2C, CCT7, MIEF2, FOXP2, CSRNP1, PLOD1, SLF2, EGR4, ERGIC2, TRABD, TAOK1, LDLRAP1, KCNIP2, GMIP, SNX5, STIM1, UBE2D1, MGME1, CISD1, RPL36, NOLC1, BABAM1, ZNRF4, ACTG2, FBXW4, FBXL15, USP4, TTC21A, SEMA4G, MLXIP, TOP3A, CD226, ADAP2, DUSP11, TPRKB, RHOF, HPD, FCHO2, FBXO41, MCAT, LLGL1, BCL7A, LAMB2, SMCR8, ACTR1A, USP19, PIGC, PNP, LONP1, SAFB2, QARS1, RRM1, MRPL34, DRG2, PRADC1, FUT5, LDB1, TERT, POLG2, SMYD5, DLK1, ZNF639, DEFA5, NLRP2, CAPS, MACO1, HAPLN4, XIRP1, QRICH1, SUFU, PSD, TMEM120B, DALRD3, TNPO1, VPS33A, FLII, DPCD, WDR6, CD9, NDUFA11, CDK6, CETP, BIK, PRKAB1, HPS6, PPRC1

Column: elife-70382-supp2.xlsx-S2_Table_6-Gene_Symbol
Caption: significance (Figure 3A; Figure 3—figure supplement 1), encompassing 82 independent signals in 72 loci (**Supplementary file 2**)  Supplementary results for primary and secondary GWAS-based analyses
Genes (219): CD226, ATP13A1, ALKBH5, LPAR2, PLEKHA5, RHOF, DUS3L, GORASP1, PITX3, OVOL2, MYO15A, RFX2, NOLC1, ARIH2, RHD, ARHGEF3, ZNF101, SMCR8, NDUFAF3, TNPO1, PANX2, PRKAR2A, MRPL43, TAOK1, CCM2, STIM1, DALRD3, PRKAB1, TERT, DRG2, DNM3, XIRP1, MOV10L1, SAFB2, GATAD2A, ZNRF4, NCKIPSD, SUGP1, MGME1, IMPDH2, UBE2D1, TYMP, CLIP1, FASTKD4, DGUOK, DLK1, SLC25A20, GTPBP3, STMP1, B3GNT4, EGR4, NUP205, PNP, FBXW4, BTRC, NLRP2, PTK2B, FOXP2, PRDM16, JMJD1C, CFAP251, ALMS1, HSD11B1L, POLG2, RHCE, ATAD5, FLII, PRADC1, ANKLE1, FGF8, HBS1L, SAFB, LDLRAP1, PLOD1, VPS33A, FUT3, RAB11FIP5, CATSPERD, SIRPB1, NDUFA11, GRIN3B, SELENOO, GBF1, NCAPH2, MAU2, CCDC71L, NRTN, BIK, REEP3, FAR2, ZNF639, TOP3A, CNOT4, ACTG2, HPD, LLGL1, ANO8, PIGC, IHO1, ACTR1A, PRR22, TINCR, BANK1, TFAM, APOC1, RNPEPL1, LZTS2, BABAM1, USP30, DEFA5, MIEF2, AK3, ERGIC2, CAPN10, SYF2, SCN11A, RPL36, NFKB2, KLHDC8B, TM6SF2, CAPS, GNB4, HAPLN4, SIRPA, KCNIP2, MYO1G, MEF2D, MORN3, LDB1, SFXN5, DUSP11, MEF2C, FUT6, IP6K2, NACAD, LDLR, TMEM50A, TSSK6, MFN1, IPMK, LRRC43, TEFM, PDZD7, TRIM8, PPRC1, RDH13, DPCD, NRBF2, ELOVL3, USP19, MRPS35, ORAI1, FBXO41, FCHO2, TRIM58, PBX4, TMEM120B, QRICH1, CETP, SEMA4G, NAT8, TPRKB, ABHD8, CIMAP1B, FBXL15, RSRP1, C3orf62, CD9, APOE, POLL, RANBP3, SNX5, HPS6, C1orf105, SLF2, FUT5, CILP2, BCL7A, WDR18, TRABD, P4HTM, CD36, CISD1, SCO2, MFN2, MACO1, ARMH3, MLXIP, USP4, CSRNP1, WDR6, CUEDC2, ALKBH2, TTC21A, SETBP1, LONP1, CIT, NPM3, CCT7, LY75, PSD, SHMT1, MRPL34, USHBP1, SUFU, LAMB2, GMIP, SMYD5, WDR48, OGA, GP6, MICOS13, ADAP2, MCAT, SLC68A1, EVPLL, RRM1, CDK6, DDA1

Column: elife-70382-supp2.xlsx-S2_Table_7-Gene_Overview
Caption: significance (Figure 3A; Figure 3—figure supplement 1), encompassing 82 independent signals in 72 loci (**Supplementary file 2**)  Supplementary results for primary and secondary GWAS-based analyses
Genes (101): IMPDH2, BANK1, POLL, CD226, LONP1, BABAM1, SLC25A20, HPS5, MLXIP, PPRC1, TYMP, USP19, DUS3L, TMEM120B, ITSN1, DRG2, ARHGEF3, PIM1, MFN2, NDUFA11, POLG2, BIK, LDB1, MARK4, GARS1, ZNF639, GATAD2A, HPS6, TRIM58, WDR18, ARIH2, CUEDC2, CPNE3, MCAT, GP6, ATAD5, PIN1, SHMT1, SNX5, VPS33A, SAFB, FASTKD4, PNP, FLII, NOA1, CLPX, CCDC71L, WDR48, GMIP, SUFU, MRPL34, DUSP11, TERT, SELENOO, NCAPH2, MYO1G, PRKAB1, TP53BP2, ATP13A1, ACTR1A, RHOF, SPCS2, USP4, TFAM, STMP1, NFKB2, RNPEPL1, MIEF2, SLF2, SMYD5, NDUFA7, VPS18, SAFB2, ORAI1, NRBF2, CCT7, MRPL43, RRM1, ALKBH2, EARS2, OXA1L, TRABD, ANKLE1, VPS16, TOP3A, MAU2, VPS11, SCO2, NUP205, MRPS35, CLIP1, PAK4, CSRNP1, UBE2D1, NPM3, PUM3, NOLC1, KLHDC8B, C3orf62, CD36, GTPBP3

Column: elife-70382-supp2.xlsx-S2_Table_7-Unnamed_5
Caption: significance (Figure 3A; Figure 3—figure supplement 1), encompassing 82 independent signals in 72 loci (**Supplementary file 2**)  Supplementary results for primary and secondary GWAS-based analyses
Genes (106): SAFB, TFAM, PNP, KLHDC8B, TYMP, VPS16, PIN1, CCT7, BIK, TERT, STMP1, HPS5, MFN2, SAFB2, LDB1, DRG2, BABAM1, ECT2, CLPX, MRPS35, CSRNP1, ZNF639, ARIH2, TWNK, IMPDH2, CRAMP1, POLL, SHMT1, CLIP1, CUEDC2, LONP1, MYO1G, QARS1, TMEM120B, USP19, TP53BP2, SNX5, NUP205, USP4, ATAD5, PAK4, TRABD, TOP3A, ANKLE1, ITSN1, CD226, GATAD2A, ATP13A1, CCDC71L, FASTKD4, TRIM58, MARK4, HPS6, BANK1, VPS11, ACTR1A, NOA1, SMYD5, SCO2, MICOS13, NPM3, SUFU, RNPEPL1, MGME1, SELENOO, RRM1, UBE2D1, VPS18, CD36, NFKB2, NOLC1, C3orf62, SLF2, GTPBP3, PRKAB1, GP6, NDUFA7, NDUFA11, OXA1L, NRBF2, RHOF, CPNE3, POLG2, NCAPH2, MRPL34, ALKBH2, ORAI1, DUS3L, FLII, GARS1, WDR48, MIEF2, GMIP, TEFM, MLXIP, MRPL43, SLC25A20, MCAT, DUSP11, VPS33A, EARS2, MAU2, PPRC1, SPCS2, PUM3, WDR18

Column: elife-70382-supp2.xlsx-S2_Table_7-Unnamed_17
Caption: significance (Figure 3A; Figure 3—figure supplement 1), encompassing 82 independent signals in 72 loci (**Supplementary file 2**)  Supplementary results for primary and secondary GWAS-based analyses
Genes (97): SCO2, IMPDH2, RHOF, CRAMP1, MFN2, STMP1, SLC25A20, RNPEPL1, NOA1, SUFU, ITSN1, NDUFA7, CD36, NCAPH2, OXA1L, SAFB, TRIM58, GATAD2A, TMEM120B, POLL, CLIP1, MRPL43, ALKBH2, MICOS13, USP19, BABAM1, RRM1, PAK4, FASTKD4, DRG2, CSRNP1, TERT, EARS2, TRABD, POLG2, BIK, PNP, MYO1G, ECT2, MRPL34, GARS1, DUSP11, MRPS35, HPS6, WDR48, NDUFA11, CLPX, NUP205, SELENOO, ATAD5, NPM3, MARK4, CCT7, VPS16, CUEDC2, NOLC1, TYMP, MCAT, CD226, GTPBP3, USP4, CPNE3, ANKLE1, LONP1, ACTR1A, NFKB2, TP53BP2, TFAM, CCDC71L, ZNF639, MGME1, SMYD5, WDR18, TEFM, PPRC1, QARS1, VPS18, NRBF2, VPS33A, SAFB2, SLF2, BANK1, TWNK, KLHDC8B, GMIP, ATP13A1, C3orf62, PIN1, ARIH2, LDB1, DUS3L, MAU2, SNX5, SPCS2, PRKAB1, UBE2D1, PUM3

Column: elife-70382-supp2.xlsx-S2_Table_8-Gene
Caption: significance (Figure 3A; Figure 3—figure supplement 1), encompassing 82 independent signals in 72 loci (**Supplementary file 2**)  Supplementary results for primary and secondary GWAS-based analyses
Genes (14): SUFU, ADAP2, LZTS2, MFN2, APOE, SCO2, PBX4, MEF2D, POLG2, PNP, ANKLE1, NCKIPSD, GP6, BAK1
